Paper: PMC3325998
Gene lists read by software from the paper's tables and supplementary files (Rummagene). Names were converted to human gene symbols, whatever the organism studied; row order is not kept.

Column: pone.0033988.s001.doc-0-Gene
Caption: of 253 individuals covering a total length of about 17.7 kb (Fig. 1A and **Table S1**)  List of the primers for PCR amplification and sequencing. List of all of the primers used to amplify and to sequence each of the 12 UGT1 regions is shown. The size of PCR products and the annealing temperature for each PCR reaction are also shown. The usage of the primers for PCR (P) and for sequencing (S) is indicated. In three cases, a second primer was used for sequencing. F, forward primer; R, reverse primer.(DOC)  Click here for additional data file
Genes (7): UGT1A8 UGT1A1 UGT1A5 UGT1A6 UGT1A7 UGT1A10 UGT1A4
